Gene lists read by software from the paper's tables and supplementary files (Rummagene). Names were converted to human gene symbols, whatever the organism studied; row order is not kept.

Genes (48): ARID3A, BRCA1, CTCF, ELF5, ESR1, ESR2, ETS1, FEV, FOXA1, FOXD1, FOXL1, FOXO3, GATA2, GATA3, HLF, HNF1B, HOXA5, IRF1, JUN, MAX, NFATC2, NFE2L2, NFIC, NFIL3, NFKB1, NFYA, NHLH1, NKX3-1, NR2F1, NR4A2, PBX1, PLAG1, REL, RELA, REST, RUNX1, SOX10, SOX9, SPI1, SPIB, SRF, SRY, STAT1, TEAD1, TP53, USF1, YY1, ZNF354C
Column: pgen.1003504.s019.xls-TabS4--DARs_TF_motif-Unnamed_4
Caption: classifier we were able to suggest 3073 high-confidence motif-repeat subfamily associations for 1312 DARs (**Table S4**)  DARs enriched for TFs motifs and their statistics.(XLS)  Click here for additional data file

Paper: PMC3649963
